Paper: PMC3095758
Source: Rummagene, which extracts columns of genes from supplementary tables. Genes are given as human symbols even where the study used another organism, and not in the table's order.

Column: v1.xml-Table_1-Primer
Genes (8): GAPDH, IRAK1, IL6, MT-CO2, TRPV1, TRAF6, ADAMTS5, MMP13
